Gene lists read by software from the paper's tables and supplementary files (Rummagene). Names were converted to human gene symbols, whatever the organism studied; row order is not kept.

Genes (17): CSF3, EIF2AK3, EZH2, FCGR2A, FOXO1, HGF, IGF1, IL1A, IL2, IL4, IL5, LEP, MAPK12, MYD88, RELA, TGFB1, TLR4
Column: KGMI_13_1857514.nxml--Upstream_Regulator
Caption: predicted activation state, P-value overlap, activation z-score and the target molecules are listed in **Table 3**  Upstream regulator analysis of differentially expressed genes associated with the treatment of the HT-29 cells with EcN, C. jejuni, and EcN+ C. jejuni based on the overlap of P value and z-scoresEcN/4 h post- treatmentIL2FOXO1MAPK12TGFB1dextran sulfateEcN/24 h post- treatmentlipopolysaccharideTLR4RELANFkB (complex)P38 MAPKC. jejuni/2 h post- infectionwortmanninCSF3LEPJnkIL5C. jejuni/24 h post- infectionIL4EZH2HGFIGF1IL1AEcN+ C. jejuni/2 h post- infectionEIF2AK3FCGR2AEcN+ C. jejuni/24 h post- infectionMYD88

Paper: PMC7781529
